Paper: PMC6876711 (part 2 of 4)
Gene lists read by software from the paper's tables and supplementary files (Rummagene). Names were converted to human gene symbols, whatever the organism studied; row order is not kept.

Column: EMS84316-supplement-Suppl_Table_9.xlsx-Gene_per_Signature-Signature_D
Genes (263): CLCN6 C1orf174 UBE4B DFFA MAP3K6 DRAXIN SHISAL2A SMPDL3B KIF17 S100A12 AK4 GJA4 SASS6 MTHFR LRRC7 ECE1 ACOT7 ATAD3B S100A8 FGGY CCDC28B SPEN SLC9A1 PHF13 AKR7A3 MRTO4 TNFRSF9 NIPAL3 TRIT1 MORN1 HES2 RNF207 IFNLR1 INTS11 SLC22A15 PLA2G2C WRAP73 MIIP CEP85 CASZ1 S1PR1 IL23R HES4 CEP104 ACAP3 UQCRHL FNBP1L MTOR PLEKHM2 H6PD AGMAT PLEKHN1 NOL9 GBP7 PUSL1 ARHGEF10L SLC35E2B ERRFI1 PADI2 GFI1 NADK CIMAP3 CTRC NBPF3 EMC1 CDC7 DFFB RHD MEGF6 MMEL1 FBXO2 OTUD3 NBL1 FAM76A CNKSR1 SLC25A33 FBXO6 EPHB2 AMY2A DNAJC16 SETSIP GPX7 SCNN1D RCC1 KCND3 ATAD3A CPTP MUTYH MUL1 KDF1 KLHL21 PPP1R8 VPS13D TMEM69 EXOSC10 ZNF683 TNFRSF4 KCNA3 NCDN PRXL2B PINK1 DNAJC11 SAMD11 CPLANE2 FBLIM1 GLMN PTGER3 PEX14 C1orf159 E2F2 KDM1A ALDH4A1 CROCC PGM1 PLA2G2D AK5 SLC44A5 NMNAT1 PPIE ALG14 CLSTN1 CCNL2 CDC20 IL12RB2 ZBTB48 EFCAB7 THAP3 LDLRAD2 CDK11B ZBTB17 KIF1B TNFRSF25 RPAP2 S100A9 TPRG1L ANKRD65 ARHGEF19 UBXN10 FBXO42 ICMT USP48 ATAD3C TNFRSF8 TTLL7 CDA B3GALT6 RERE KYAT3 FAM110D RWDD3 PGD DDI2 ZBTB40 LRRIQ3 FPGT-TNNI3K STPG1 BEND5 PLOD1 NCMAP PER3 PAQR7 PAFAH2 FNDC10 PTBP2 PIGV CASP9 DIPK1A SMIM1 PDIK1L LDLRAP1 FRRS1 PRDM2 DMAP1 KIAA2013 CFAP74 SKI RBM15 CCDC163 IFFO2 ATP13A2 GALE PADI4 CLIC4 ALG6 PEX10 ST6GALNAC3 DVL1 MYSM1 KCNC4 SSX2IP UBIAD1 CDK11A ZNHIT6 UBE2J2 AGTRAP CAMK2N1 KTI12 SPATA21 EPHA2 VCAN HNRNPCL1 GMEB1 FBXO44 TMEM201 HNRNPCL3 ZNF436 TTLL10 PLCH2 C1orf167 LRRC47 LZIC MMP23B SLC16A4 BTBD8 BRDT IGSF21 TCEA3 DEPDC1 CTH TNFRSF18 HNRNPCL2 TARDBP CTPS1 KLHL17 NBPF1 UBR4 SLC25A34 SLC30A2 DYNLT5 GPATCH3 TLCD4 MFN2 MIB2 AGRN PRKCZ CYB561D1 CNR2 SPSB1 MYOM3 RCAN3 CSF3R HSPG2 DPH2 BCL2L15 NOC2L GPR157 DIRAS3 CCN1 PANK4 KIF2C SDF4 NPHP4 CHI3L2 TMCO4 UTS2 KCNAB2 ARHGAP29 SLC66A1 MASP2 PIK3CD PTGFR AHDC1 ESPN

Column: EMS84316-supplement-Suppl_Table_9.xlsx-Gene_per_Signature-Signature_E
Genes (256): GRK6 TMEM131L LILRB2 BST1 PTX3 ERICH1 AP2A1 ICAM4 MAP2K3 TIPIN SASH3 FFAR2 CLEC7A GK5 RAD9A NUMB FNIP1 KLF10 PLXNB2 USP15 IKZF1 C19orf38 CHIC2 NRBP1 PRAM1 LILRA2 GRK2 TANK APOBEC3A TREM1 PKN1 SGMS2 RAB27A FAM110A PEDS1 EMILIN2 SIGLEC10 MAP3K1 MAPK1 MTHFS CCNY ADGRE2 ARHGAP26 ZDHHC20 FPR2 RAB24 CDKN1C SLC24A4 TET2 UNC119 NRGN PNPLA8 SLC2A6 MEGF9 CUX1 LILRA1 IL17RA CD79B RETN ARHGEF1 KIAA0513 CD300LF FAM131A OGDH PPP1R17 MSRB1 FBXL5 MGST1 SLC11A1 HK1 ATG16L2 CSGALNACT2 IFITM1 C9orf72 LILRB3 USP3 SRD5A1 UBE2R2 NBEAL2 KRAS PPCDC CRK CNIH4 ITGAX CREB5 GPR35 PIK3CG TMEM170B CCND3 ADGRE5 ASGR1 GPCPD1 CPPED1 HYCC1 C11orf21 LFNG OAT SLC25A37 AHNAK MYO1G EIF4E3 NACA2 TUBA4A ARID3A VNN2 CKAP4 RELT DENND5A SELPLG PLEC ABTB1 CDH23 TMEM154 PPM1N HLA-G CIMAP1B TMPO SNRNP200 NFIL3 RYBP MOB3A NRG1 ADSS2 DENND10 ARHGAP30 RHBDF2 HSH2D RASAL3 RNF44 SLC43A2 TBC1D10C JARID2 PSTPIP1 FYN SSH2 SIRT7 NEURL1 MAP2K1 TTC19 STEAP4 CHRAC1 CHP1 UBAC2 RIN3 PTGIR CCDC69 PNPLA2 SLC36A4 LILRA5 RARA NHERF1 YWHAG FKBP5 KLF13 VPS53 G6PD ELF2 PPIF THBD CD300C RNASE2 KYNU RAP1B ARHGAP27 TBC1D8 POLR2B CLEC4D DIAPH1 OSCAR RIPOR2 TNIP1 TPPP3 CYFIP2 METTL9 TUT7 GABARAPL1 CDKN2D STK38 SH2D3C PRMT2IP DOK3 CD93 GK S100Z BACH1 RAP1GAP2 WARS1 SIPA1L1 ATOSB PPM1F CHST2 ALDH3B1 PECAM1 LYPD2 TESC LYST SLA MAP4K4 PTK2B CTBP2 HRH2 P2RX1 RASGRP2 CCDC88C AQP9 LRRC25 FGD4 PBX2 PHF20 AP1M1 CLEC4E PTP4A3 MCEMP1 LRRK2 RNF41 ISG20 UBE2D1 PHF20L1 NHSL2 IL3RA ADA SMG1 TMEM205 STXBP2 MYH9 ITGAL S1PR4 FPR1 FCAR CD300E DEDD2 PSEN1 CES1 NDRG1 TES IRS2 MXD3 UPP1 TDG SVIL KDM6B SMCHD1 TCIRG1 IRAK3 SUN2 ZNF703 MIDN STAT6 BAZ2A PLXNC1 RRAS SULF2 VCL ZBTB7A CDC42EP2 RASSF2

Column: EMS84316-supplement-Suppl_Table_9.xlsx-Gene_per_Signature-Signature_F
Genes (126): SERPINF1 PPP1R14B REPIN1 ENPP1 WDFY4 EHD4 SRSF8 OCIAD2 BTLA KATNA1 SHTN1 CD69 RSBN1L ARGLU1 CSKMT SERPINF2 TMED3 IL16 ASAP1 CST7 RAD23B HNRNPA1L2 P2RY14 ARHGAP5 ITGB7 BDP1 ARPC5L PTGES2 DBN1 DCTPP1 UBL7 BATF3 NET1 STK17A CPNE3 EMD TLE5 PON2 IRF8 CXCR3 MBP MCM5 XCR1 CBX6 EGLN2 HPS5 DUSP4 RHOF LIMA1 GNG7 HLA-DOB PAICS FLT3 CLEC9A CLNK CCSER1 TLR10 TSPAN13 PARM1 NUBPL PSMB4 CNPPD1 LRRCC1 RNPEP EGLN3 GCSAM DIPK2A CTNNBL1 UVRAG SNRNP25 GNA15 RUBCNL TMEM273 TMEM14A GPR160 PDLIM1 RAB11FIP1 ACO2 CIITA NOP16 NME4 HDAC9 ADAM8 SUSD3 ZNF366 PNMA1 CAMK2D S100B ADAM19 ZFAND6 ORAI2 CCND1 UPK3A CNOT8 RCN2 ETV6 HPS1 ELOVL5 TERF2IP IFT20 STX18 SINHCAF DNAJB9 MPST BLOC1S6 IDO1 ROGDI PLCD1 TSPAN33 SSRP1 TRABD VAC14 CCDC6 LSM14A ELAVL1 SLC38A1 CADM1 MSL3 APOL3 TAP2 DNASE1L3 ASB2 CYB5R3 UPF2 AGPAT1 APH1A

Column: EMS84316-supplement-Suppl_Table_3.csv--Unnamed_0
Caption: Fig. 2a, b. Subpopulation markers were identified across all clusters and lineages (Fig. 1e; **Supplementary Tables 3**)
Genes (1778): HDC CD7 HPGD SPRY1 ACSL1 PGLYRP2 LTB SLC4A4 SLC27A2 CREG1 TMEM220 SLC7A2 MAD2L1 MLF2 PSME2 MTCH2 HIBADH BUB3 TMPRSS6 CYP4F3 ADH4 TM4SF4 AR RRAS AURKAIP1 TMEM255B IL3RA FHL2 CD59 PRSS23 ARGLU1 ABCC3 HNF4A PARK7 GDI2 TUBB SNRPD1 CCDC80 TNS1 G0S2 PLEKHO1 GSTO1 ARHGDIB GJB1 DEFB1 RGS5 SH3YL1 KCNA5 BEX3 IRF8 SPATS2L LGALS3 SNCG SERPINA1 GBP4 TM4SF1 RBP1 CD3D JAM2 ILF2 ALDH1A1 CREB3L3 HSPD1 IGSF6 ITIH3 DECR2 RAB3IP KPNA2 NNMT VAMP5 FURIN SPARC TNFSF13B S100A8 VDAC1 MAP3K7CL ETFB ATP5PF DNPH1 SCIMP TPPP3 ADISSP RPL39 HABP2 CDC42EP1 DNAJC9 PLPP3 LSP1 MAPKAPK2 CENPF HADHB SLC43A1 PEBP1 ARID5B SH3BGRL FKBP7 ZFAT PRG4 TPI1 RABAC1 MS4A7 PTP4A1 APOBEC3G CENPN ATP5PD FAM162A POLR3G FCGR2A LILRB4 ICAM2 ANXA3 SMC3 KLKB1 HMGB2 CLEC10A FOLR2 SNX10 SCT TLCD4 RCAN2 RPL22 CDHR5 PRDX5 GATM HSPA1A SLC25A37 COMT TTR OCIAD2 HP CARHSP1 ACADM GNLY GAPDH PCDH17 MMUT CD151 SPP1 SMC2 SORD HERPUD1 RGS13 PSMA2 C12orf57 WWTR1 MGAT4B CDCA8 TUBA1B CYBB PROX1 STMN1 FCGRT XBP1 CFI MT1F TMEM106C SPR RAB11FIP1 CCDC186 MAF PABPC1 ERGIC3 APOE NEXN SDC1 H3-3A COX6A1 LEPROT RCN3 UPB1 POR THBD TSPAN7 C1QTNF1 PLAAT4 OAF CTSW PTPRE PPFIBP1 GPR183 AXL PLLP PLIN2 VCAM1 KLHL23 CD163 CTSD CHP1 BOK NKG7 FLT1 PDLIM3 OCLN ANXA1 PPP1R12A VKORC1 SERPINA6 CCN2 CCN1 ADIRF LAMP2 PRELP SRM GZMA PLG APOH NUF2 MIF HSPA5 DCK UGP2 PPIA AKR1C2 ECM1 FSTL1 CHCHD10 CSF1R STXBP2 DSTN PLPP5 COX5B CD22 PPP1R14B NDN AMBP IGFBP4 APCS UGCG NUCKS1 GPX2 ERLEC1 S100A10 CAVIN1 BAAT PKHD1 CXCR3 SAT2 AQP9 HLA-DPB1 PCSK6 SRPRB SLC39A14 EMILIN1 ASS1 H2AX IL1B SLCO1B1 ALDH2 CD48 RAB32 YWHAQ UBE2S ORM2 DUT DDX17 RBPMS PDGFRA NCF1 CAV1 TOR1AIP2 SOX4 ETS2 SERPINA7 KHK RGL1 NDUFC1 FUOM FDPS PLA2G5 CRYZ ABHD2 TXNIP ARPC1B THY1 GGH LBH APOC1 PYCARD HIF1A IFT25 DCXR IDH2 APOA1 KLRD1 LAMP5 XCL1 F2 LCK UQCRC1 ASPM NPDC1 C2 ANXA11 NDUFA6 HMGN2 HM13 BNIP3 HPRT1 CLTC NIBAN3 CLPTM1L CD3E BLVRB FILIP1 NDUFS4 CERS2 FCER1G HNRNPAB SEC61B RNASE1 TOP2A MANF CR2 DUSP2 LRRC26 TNFRSF13B PGRMC1 COL1A1 BSG PRDX6 CFP NAMPT MYO1B CENPM CALR SERPINA11 MFAP4 LGALS9 NADK2 CYP4A22 SEC62 COXFA4 UNC93B1 FRMD4B IFI30 SERPIND1 TM4SF5 SERPINA12 MZB1 MSR1 CADM1 CD2AP NUPR1 TFRC ANG ISYNA1 MPST LRP11 SYNPO2 LXN MGP SERPINA5 PTPRF FH AADAC CD86 IFITM1 TXN RAB31 ATP5F1D ADAP2 SLC25A13 PDZK1 HDHD3 PSIP1 PRKCB RAB13 A2M HGD ACADVL SELENOP CES2 C8B MLXIPL ALCAM ID3 HES4 GPR34 TDO2 CFL1 SEMA6A LYVE1 IGFBP5 FLOT1 PTPRS SRPX HPX CD14 PFN1 S100A14 ITM2B SMC4 PTN PLPP1 IRF7 PROC RUNX2 SMS IGLL5 COTL1 RPS20 PKIG INMT UBE2T ESAM C1orf54 ACOX1 PRAP1 MST1 RTL8C EHHADH CXCL12 CYBA RDX HLA-DMA SERINC2 GNG11 HDLBP MMP23B AKAP12 TMEM176A ATP2B1 AIG1 HIBCH CCDC3 ADGRF5 LAPTM4A H2AZ2 UGT2B15 PPP1R14A LGALS3BP LDB2 PECR NECTIN2 ACTA2 CXCL1 HYAL1 KANK2 ANXA5 CD8A MT1M WFDC2 SLC25A4 ABCC6 NHERF2 ISG20 GLYCTK MAT1A LMAN2 CBX5 CYB5A ADH1A LYZ EPB41L2 FARP1 TCIM FAM3B GRN HPR CFHR1 CST3 HLA-DRA C1R SOD3 CCL4L2 HSD17B4 CDC37 SELENBP1 SOD2 CRHBP RPL36AL MEIS2 HMGN1 TXNDC15 EMP2 SPIB ACO1 CPB2 SPC25 BST2 INSR ITGB1 ITM2C CTSL CLEC11A MASP1 EFEMP2 BDH1 SERPINI1 BCL11A RPL36A PRCP HMGN3 TMEM45A PSMB9 SDC2 IL18 ALDH8A1 APOA2 PDE2A POMP RPL9 LEPR KIF12 CALD1 EIF3G ARG1 SLC25A5 NET1 COMMD6 ATP5MJ EIF6 CCNB2 TTC36 SELPLG NIT2 SLC38A3 NFIA ATP1B1 DDX39A ATF3 CHPF CDH1 NDUFV2 ALB SLPI SPINT2 SUCLG1 CEBPD SLAMF7 ARPC3 IQGAP2 CLDN4 NDUFV3 SERPINH1 MT-ATP8 TGFBR3 TNXB AK1 MRPL34 TM7SF2 TXN2 MS4A1 TSPAN12 MRPL54 TCF4 F2R C11orf96 MT1G SOX18 GIMAP1 TSPAN13 F10 GSTM3 SPAG16 RGN TTI2 EPHX1 NR2F1 VWA5A EEF1B2 ENO1 SNX3 SULT1A1 H1-0 TPSB2 FGL1 BCAM SYNE2 DCDC2 AGMO COXFA4L2 FMO5 S100A4 OTC FZD4 C1QC PPP1CA HSD17B11 SIT1 DYNLL1 NDUFS5 NFKBIA SPI1 GEM TMEM98 PLEK CFTR COX7A1 CRYAB C8A LSR IGF2 MYO10 RRM2 CLDN5 STARD10 CLDN11 MGST1 GMPPB KRT71 HMGB3 VEGFA SFRP5 RGS10 PLD3 TSC22D1 AK4 FGGY BCHE RNASE11 MZT1 ID1 PHACTR2 IL1R1 PDGFRB CANX PXMP2 CSRP2 MMRN2 TGFBI MRPL13 ACSM2A SET LMO7 TMEM204 IL7R AURKB PTGIR CD79B HIPK2 LMNA F7 PROS1 DNAJB9 ECI2 FCN3 C1QB FOS TIMM8B P4HB GUK1 SPATS2 GCHFR CLIC1 OSGIN1 SORBS2 TMT1B PCNA YWHAE SLC12A2 STEAP3 ADGRL4 ASAH1 AFDN SIVA1 TSPO CAVIN2 MYH11 ASGR1 ATP5MC1 TAGLN2 PNOC NAT8 HLA-DMB NDRG2 FGG CLDN3 SRGN CD37 CEBPB DRAM2 PDK4 KCTD5 SOX17 CLEC12A RPA3 MGST2 FGB NOP53 GJA4 MAOA COL6A3 TPSD1 TMBIM6 TSHZ2 RAMP2 ZKSCAN1 CD74 NME4 COX7B CCDC167 HCK KRT19 SLC13A5 TMEM88 ECHS1 MKI67 KLF13 ST6GALNAC4 RHEB DIO1 HSD11B1 RPSA2 PSAP HSD17B10 PRXL2A MT-ND4L CDT1 AOPEP RPS17 RGS16 CYP27A1 CNN1 CKS2 SSR3 AGXT CHST4 ENTPD5 TIMM13 PKIB SCP2 CNPY3 GUCY1A1 TENT5C KDR STAB2 TSTD1 NUSAP1 CTSH IFI16 DUSP5 QSOX1 EBP BGN MT-ND5 CTSS AK2 COL1A2 EIF4A3 KIT COL4A1 MARCO CLDN10 UCP2 SUCLG2 HACD3 S100A13 IRF4 LGALS12 PDZK1IP1 FTH1 CTSG PLXND1 COPRS OGFRL1 COL6A2 CAVIN3 PPA1 RHEX LST1 ESPN ALKBH7 AIF1 NTN4 AHSG KRT81 PDLIM1 TMPO ATP5MK GSTA1 PLAAT3 ABAT ARL6IP1 ANGPTL8 P2RY13 WSB1 SULT2A1 H2AZ1 PGM1 S100A9 ZEB2 ADD3 TFPI SLC39A5 ECHDC2 TYMP CD83 CCL23 LITAF ASPDH H6PD PDK1 CNN3 HSD17B2 CA2 AMN TSPAN8 PA2G4 HLA-DRB5 FSCN1 NPC2 CHCHD2 ZNF706 GRHPR PRC1 A1CF YPEL5 BHMT2 NR4A1 GPRC5C PLVAP MPEG1 CLEC7A SOCS2 NDUFS2 ID4 OAZ1 PTGDS SH3BGRL3 SPON2 SYK QDPR FKBP2 KLRB1 MS4A4A LSM4 C1S LDHB MARCKS HOOK2 ASPN GSTP1 CCR1 RPN2 SMPDL3A ADH6 CYP2A7 MTHFS F12 ADA2 LRG1 EPHX2 SCARB2 ZNHIT1 ANXA13 DMKN COX4I2 YBX3 MMP7 TFF3 STK17A MTTP DHCR24 RAMP3 KNG1 NENF CALM3 NDUFB1 ACOT13 SUB1 MPC1 CD36 GMNN BANK1 GNG7 GOT1 CMC1 RPL23 TYROBP CST7 ZNF593 EI24 ANKRD28 ISOC2 HSPB1 APOA5 CDH5 RBP5 PLS3 RPS3A NAGK FCN2 CACYBP TCL1A GSN ENG LPIN2 PHB1 FPR3 COX7A2 MSRB2 FKBP11 LDHA ALDH1B1 MDH1 SDHC H4C3 LGMN CCDC88A ARSL IFI44L GNAS ECH1 G6PC1 RAD21 ABCG5 UQCRQ TGFB1I1 ERP29 ACSM5 TINAGL1 LGALS2 HAGH RPS11 HOOK1 REEP6 COL3A1 PTGR1 SEC11C PECAM1 PLAC8 LGALS13 CSRP1 PHF19 CYP2A6 RBP7 CRIP1 VWF GPAM HLA-DQA2 PRDX2 MS4A2 HPN CKS1B HSPG2 ACAP1 BIRC5 SERPINC1 JCHAIN SELL ANXA10 FABP4 PCSK7 SERPINA4 SRP14 HAO1 ELK3 C1orf162 KLRC1 CIDEB SLC22A1 AKR7A2 PCYT2 DSP CLIC3 COL18A1 MRC1 F3 SUSD1 ADAM15 SSR4 ERRFI1 LUM C3 KRT82 SH3BP5 S100A16 AQP1 BKGD RPS23 NRP1 GLYAT VMO1 ADH1C MAP1B GALK1 RNASET2 ITGB2 CES1 EBPL CYP3A5 RAN TAX1BP3 ACAT1 ORM1 NFIC LILRA4 UBE2J1 MAF1 KDELR1 TFR2 CPE CRISPLD2 C9 CXCL16 PSMB8 ARSA CD9 HMMR PAK1 SPRYD4 TP53INP1 GLUD1 ALKAL2 CD68 LILRB5 ITGA2B FCER2 EFEMP1 COL5A1 FXYD2 CD84 MRPL12 CBX3 ARID3A HNRNPA1 GOLT1A CD24 GATA2 GAS6 KLF2 TACSTD2 CYP2C9 TXNDC17 TYMS SLC17A4 TF AKR1C3 JAML SPP2 TCEA3 MDK CCND1 DCN MYDGF HLA-DRB1 EGFL7 CDH2 LYN ANPEP DBI TNFRSF17 SLC7A7 TPM1 BLNK SLC25A6 FABP5 GZMM F5 FXYD1 ACMSD CALM2 AZGP1 COA3 TCEAL9 ETFA NDUFB6 IFI6 CLEC4M ACTB UBE2C HSPB6 TST AGT GPNMB FKBP1A TMEM256 CDO1 NRN1 CYP2C8 MCAM NACA LY86 COX6C CD1C NINJ1 EFNA1 ERBB3 AP1S2 LIMA1 CETP NCOR2 ATAD2 COX5A DPT GC CTSC CYP2D6 SMIM14 MNDA CCL3L3 ACE LBP PBLD SDC4 FNDC4 SLCO2B1 HOMER2 GLYATL1 ADAMTS1 FMO3 SOCS3 RAB25 GUCD1 RHOC RPS9 PLP2 ERCC1 PHYH EOMES ABCA6 DERL3 PCOLCE CLDN7 LMAN1 ASGR2 TUBB4B THBS1 PAXX PRMT1 RPS27L SDHB HADH PALMD TMSB4X RGS22 RPL28 ECHDC3 HVCN1 IDH1 RNF130 SELENOM TMEM123 GLUL JPT1 LGALS1 GPX3 PGF CD63 MFGE8 ARPC5L NPW HSPE1 OAZ2 C6orf62 PYHIN1 FGL2 PRDX1 PEMT PPM1K EPAS1 FCGR3A GGT5 CRLS1 ADH1B IFI27 CXADR RERGL ACP5 ASF1B SAT1 CDKN2D DHTKD1 RAMP1 APOB TDRP APOC3 HMOX1 APLP2 HMGCL ITIH2 ALDH6A1 MGST3 EPCAM PTPRB HNMT FGA DNAJC22 HLA-DPA1 VAMP8 KCTD12 RPL12 NCF2 C12orf75 KLRF1 LEAP2 ARHGAP24 TACC3 NOTCH3 SMIM5 EAF2 SERF2 FCRL5 YBX1 PAWR HSPA1B VTN DPYSL2 SGK1 PLIN5 ITIH1 A1BG ARPC1A TMEM208 GPT SAMHD1 TESC BASP1 SEL1L3 NIPSNAP1 TMEM97 MATK IL6ST PON1 FKBP14 NR2F2 HAAO OSTC ROBO4 CALCRL LAT2 PLAUR ATP5IF1 PPP1R16A VWA1 PCK1 PRODH2 CALHM6 CYP4A11 GTF2I PLK2 GRB14 SLC37A4 POU2AF1 PHPT1 DAB2 PLAC9 RPS24 IGFBP7 FAM167B MYL9 CBR1 SNRPB FBLN1 TPX2 EHF PALLD CD302 NR0B2 ATOX1 DHRS4L2 UGT2B4 GCSH SLIRP RPL35 CNKSR3 XCL2 SERPINB6 NDUFA2 CCNA2 NRP2 PRKAR1A UBA52 RPS26 CAMK2N1 RPN1 RBP4 SKP1 RPS6KA4 IL1RAP ELF3 CDK1 TGFBR2 LMO2 IGFBP6 CYP4F2 C4BPA AGPAT2 CYYR1 HNRNPA3 HLA-DQB1 CISD1 ACTN1 FCN1 SLC22A7 SHMT1 SLC2A2 CD27 CSF2RA RELN PPIB FN1 PIPOX CLEC14A OLFML3 GTSE1 RARRES2 CD93 RGS2 CHDH RUBCN PAH EIF3L STAP2 C8G LAPTM5 ADM PTTG1 CYC1 POU2F2 HPGDS TIMP3 PHACTR1 MCRIP2 BRI3 MCM7 AQP3 GPX4 LIPC LSM5 SPCS1 AFM OIT3 DAAM1 TXNDC11 TM4SF18 PSMA4 PTMS HIGD1A RPL38 ATP1A1 DHFR RHAG CEBPA MAP1LC3A VNN1 SCD SNX5 KRT7 HMGB1 TMT1A TFPI2 COL14A1 MEI1 TCEAL4 ROMO1 FGFR2 DNMT1 ACAA1 RALY COL4A2 MSRB1 MRPL41 MACROH2A1 MMP2 TPD52 FGFBP2 CD5L LMNB1 RARRES1 APOM CFD DPYS RAC1 GIMAP7 SPAG4 PHGDH SERPINA10 MT-ND6 QPRT LY96 BANF1 SCCPDH HRG SEC61G CD160 NOPCHAP1 MGMT IL2RB EVL PRDX4 ACADS AKR1C4 COX20 SPTBN1 CFB CENPW CENPK PRNP KIFC1 PPT1 SPCS2 DDT PTCRA SFT2D2 WARS1 TMEM59 TSPAN6 NPL PON2 HSBP1 TPM2 SERPINF1 SEL1L NME1 PTGIS PIM2 HINT2 SERPINF2 IRF2BP2 DNASE1L3 ANGPTL3 CD72 HNRNPA2B1 HES1 COLEC11 UGT2B10 ALDH3A2 RPLP1 RAC2 HSD17B6 UGT2B7 MXRA8 PCK2 DLC1 FAH NUDT1 CPVL CLU ALDH4A1 PERP SDF2L1 FEN1 LECT2 KIF22 MAOB S100A6 AP2S1 EFNB2 TNFRSF12A ALOX5AP LIFR CYB5R3 RHOB MCOLN1 PON3 PDIA6 TPP1 MRPL27 RGS1 GSTZ1 PCLAF AKR1A1 CLEC4C TACC1 IGFBP1 CD4 PMP22 LHFPL6 CFH ASL SDCBP HMGCS2 ANGPTL4 CRIP2 FILIP1L MAP1A TMSB10 NCOA4 SPINT1 TIE1 DEK OFD1 CYP4V2 NUCB2 TBX2 FBLN5 C7 BIN2 SOX9 RRBP1 KRT8 FXYD6 PTP4A3 VSIG4 MEF2C CCDC50 CLN8 KCNK6 CAPG MAFB ITIH4 KRT18 SELENOS HMGA1 AREG ADI1 SAA4 FBP1 HPD LONP2 CRELD2 HYAL2 ALDH7A1 TNFSF10 RANBP1 NR1H4 HLA-DQA1 BHMT CYBRD1 SRSF3 CP TPM4 FCER1A HSD17B8 IDH3A MZT2A PODXL POLR2L AKR7A3 RNASE6 MKKS VSIG2 CD38 FCGR2B AKR1C1 CTSB ATF5 CIAO2A GAPT SLC27A5 GNS COL6A1 FUCA1 USP1 KDELR2 TMEM205 NAP1L1 ONECUT1 AQP11 SNRPF MRPS25 MT1E TRAF4 SIL1 MARCKSL1 TEK NRGN SOD1 MTUS1 NAPRT PLTP YIF1A TIMP1 CXCL2 PPM1G FCMR ECI1 SERPING1 LIMCH1 ALDOB CRYL1 BIRC3 VCAN FRZB CPA3 NOSTRIN ABCA1 XPNPEP2 PHLDA2 ENTPD6 ANP32E TUBA1C TAT ACADSB CCL3 NDUFB9 DDRGK1 LTC4S PTMA GAMT C3AR1 TGM2 GPX1 ELL2 FLNA CCL16 IGFBP2 UBA2 H1-2 HNRNPF PCBD1 MASP2 JSRP1 MFSD1 HSP90B1 CTSZ CLEC4G F8 EMCN C1RL PFDN5 CRP FAU TMEM14C SLC10A1 DDOST WASL ARHGAP29 KRTCAP3 STAB1 PLD4 CD247 TK1 NDUFC2 RPS13 FABP1 IL10RA SELENOW SNRPG MIF4GD SEC14L1 CSTA HTRA1 MSMO1 STX7 COX8A XPNPEP3 DST CD34 ACKR5 LRP1 CAV2 ATP5MC3 RAB11A DCTN3 RPS10 LTBP4 EGR1 IER3 RPL37A TPSAB1 LGALS4 FAM53C RAB34 GZMK S100A11 VMP1 CLDN1 EID1 ATP5F1E ZFP36L1 IL33 SPCS3 PILRA VPREB3 SNRNP25 NTHL1 CCL2 CLEC1B SLC38A4 ADH5 RIDA RNF181 PLPP2 FTL PPP1R12B CTNNAL1 CYB561A3 LMOD1 TMEM176B CXCL6 ABCD3 TSPAN4 CCL14 APOC2 GZMB C5 PSMB5 CHST12 SDC3 CCDC85B HINT1 MYCT1 PRF1 ARPC2 ZBTB20 SNRPN PRDX3 SUMO2 NFIB MRPL40 RAB17 HLA-B CYSTM1 PDIA4 CXCR4 SLC51A ANP32B SMPD3 SMLR1 ATG101 CAPZA2 GLRX5 EMP1 C6 TKT BICC1 FDX1 CKLF NDUFB7 C1QA CLTA AK3 SHMT2 SLC40A1 GLIS3 DTYMK SLC25A51 ACSM2B HEBP1 ATP5ME AEBP1 HOPX P2RY14 GOT2 CISD3 MXD3 CDKN3 NDUFB4 HNRNPR IGL MT1X ARL2 MZT2B MYH9 FTCD SLC67A1 CD81 ST6GAL1 MYLK SH2D1A C5AR1 TIMP2 APP CCL4 CPS1 PPIC C4BPB LIPA NOTCH4 TAGLN MS4A6A STOM ZWINT LPAR6 CAT HCST CORO1A CD2 NID1 RGS21 SKA2 PLGLB1 SPARCL1 CD79A DECR1 CHPT1 MSRB3 ANXA4 MPC2 BPHL FGFR3 HLA-E ACAA2 RDH16 HCFC1R1

Column: EMS84316-supplement-Suppl_Table_3.csv--gene
Caption: Fig. 2a, b. Subpopulation markers were identified across all clusters and lineages (Fig. 1e; **Supplementary Tables 3**)
Genes (1827): EPHX2 ALKBH7 MFGE8 ADAMTS1 SERPINF2 NDUFV3 MT-CO3 SH2D1A SOX4 TIMM8B ADD3 FCGR2B DNASE1L3 FDPS GAPT MATK SCARB2 FAM167B H2AZ2 NKG7 ID4 FGA PTMA SELENOM AEBP1 AK2 SRSF3 RPS21 RPL13 FMO5 RPL15 ACSM2A SMPD3 NAPRT FAH PFDN5 OGFRL1 CDC42EP1 CD84 NR4A1 LSM5 CLEC14A DNMT1 HMGN3 HNRNPAB LGALS2 PLPP3 LRG1 ALDH7A1 MT-ND1 ARL6IP1 TMEM45A CES1 GPAM SERPINA7 ACSM5 ARID3A NDUFS5 MMUT CYP27A1 BOK HDC MXRA8 BNIP3 GADD45B HNRNPA1 BICC1 C3AR1 RPL35 BSG MT-ND4L PRAP1 TNFRSF13B AR CNN3 CLDN1 ID3 MDK CXCL2 SELPLG ZWINT TIE1 DAAM1 PGRMC1 UQCRC1 LTB NDUFB4 SERPING1 CD3D NPDC1 JUN LYN MT-ATP6 HLA-DPA1 ARHGAP24 MAFB UGT2B10 HVCN1 BLNK ASL B2M MAP3K7CL CCDC186 DPYSL2 DCDC2 ZNF593 KLKB1 SORBS2 PRSS23 ALDH2 CYP3A5 ASS1 CD79A HES4 ACTG1 YBX3 IGFBP6 RNASE6 MARCKS FCRL5 CDH1 PERP RPS14 FGL1 G0S2 GRHPR SLC4A4 STX7 TPSAB1 LGALS3BP ABCC3 NCF1 GNLY COL6A2 SNRPD1 GSTO1 DYNLL1 HSPE1 PTPRS HMMR SIL1 SLC39A14 POU2F2 LIPC BCHE ILF2 C1QC KLF13 CD83 PEBP1 HLA-A RBP7 ERRFI1 ROMO1 RPL10A EFEMP1 AFDN RPS7 CD4 RDH16 PCYT2 CCL23 SAT1 HSBP1 DCXR FRMD4B LYVE1 HMGN2 GLIS3 ATP1B1 EFEMP2 SDC4 SRPRB GMNN GPX4 ATF3 IQGAP2 ATP5F1D MEI1 H4C3 IL1R1 SIT1 H2AZ1 GPNMB JSRP1 ACKR5 FN1 CLN8 MAP1B SDC3 HYAL2 DMKN CYP2D6 AIG1 CD160 TGFBI C12orf57 CCL3L3 GMPPB PDZK1IP1 UBB PPP1R12A GNG7 PLK2 TMEM123 RPLP0 OCLN RPS27 CRISPLD2 C8A HERPUD1 ADGRL4 CSF1R CAV2 NCOR2 SUMO2 CHST12 CPS1 CYP4F3 HNF4A WSB1 PRCP AURKAIP1 HSPA1A CTSH GSTA1 ERCC1 MSMO1 RPS20 SUSD1 DHCR24 SOD1 TMEM88 TMSB10 CFHR1 SPAG4 RDX NIPSNAP1 COX7A2 ACTB NIT2 CD247 GLYCTK RAD21 RRM2 MYL6 HES1 SH3BP5 GSTZ1 NPL RPL37 CST7 GNS CDKN3 CORO1A MEF2C SERPINC1 PLIN2 SERINC2 ACOX1 NUPR1 SUCLG2 ACADM TOR1AIP2 SLIRP PHB1 MS4A1 FABP4 COX4I2 MLF2 SH3BGRL CNPY3 VAMP8 ECHDC3 MST1 HLA-DQA2 MRPL41 GSN C4BPB SMPDL3A CFH CD9 LY96 EOMES ZFAT SPP2 PPP1R14B TCEAL4 SLC17A4 HIPK2 SOD2 SEC61G HMGB2 MIF LGALS4 PRDX5 CTSL BHMT2 NOPCHAP1 SPCS3 MS4A4A RPL4 AK4 FILIP1 FOS THY1 POMP CAPZA2 MAT1A H1-2 SLC22A1 RGL1 MYDGF NTHL1 C7 CD38 SCD CRIP1 ZFP36L1 DUT HABP2 ANXA3 G6PC1 SERF2 TMEM176A SPON2 ALDH1B1 CST3 ARPC3 ADAM15 PTGIS RPL32 ACAA2 DDX17 NEXN SMLR1 TPT1 ECH1 ARPC5L TCEA3 PLAUR C5 LGMN HINT2 ENG POU2AF1 RCAN2 UBA52 LMNB1 TMEM205 PDZK1 CALCRL CSRP2 NR2F1 RPL23A GGT5 TAX1BP3 SLC27A5 ELL2 STAB2 RPN1 HOOK1 IDH2 NFIA AHSG SSR3 RPS6 FCGR2A DLC1 EIF4A3 SOCS2 EI24 RPL31 KCTD12 FPR3 APOB PLTP IGFBP1 CENPM FNDC4 CRELD2 ASF1B RPS27A EVL GPRC5C AKR1A1 NOTCH3 ADGRF5 PPP1CA MACROH2A1 DIO1 ANKRD28 SDC1 CALD1 AOPEP APOA5 HAGH AGMO CD48 PTTG1 ENO1 TMEM14C RPS17 NDUFA2 RGS5 FCGRT MS4A7 ADH1A HMGN1 HPD CYYR1 KPNA2 DRAM2 PTPRB SRPX RPL37A ECHS1 ASGR2 MT1X SLC51A ALOX5AP C9 MAF MT1M GDI2 RPL26 HSD17B6 FZD4 ST6GAL1 ATP5MK PPFIBP1 S100A8 FGGY ISYNA1 RPLP1 SERPINH1 NAMPT EFNB2 SLC67A1 CHDH C1orf54 TPSB2 ANXA10 RPL28 EPAS1 SKP1 LMO7 FARP1 RPL14 DECR1 HMGCL SLC7A7 MLXIPL CTSD FEN1 APOA1 CEBPD ENTPD5 INSR SELENOW SLCO1B1 ONECUT1 TINAGL1 KHK DNAJB9 F8 SDC2 RPS15 RPL7A CCL4 SERPINA6 MYL12A HNRNPA3 AMN RAC2 MMP2 IGSF6 CBR1 PDIA4 MRPL54 ANPEP SPATS2L NDRG2 ACSL1 NDUFS2 LAPTM5 PPM1K CCDC88A RPS10 HCST ARPC2 ITGB1 ADIRF C11orf96 TCF4 HPN DEK ELF3 ABAT H1-0 CD2AP CNKSR3 NUF2 MIF4GD HLA-DRA ATP5IF1 RAB13 ATG101 GUK1 CKS1B CENPW HNRNPR APOC2 POLR2L ADH5 CPB2 HLA-DQA1 MCOLN1 ETFA NRP1 NR1H4 RPL21 RBP1 LAMP5 MGP DTYMK GZMK FAM3B ARPC1B PPP1R12B H3-3A ACO1 PLG JAM2 EIF3L C6 IL32 RPL6 HADH TMBIM6 RPS27L RNF130 CPE SDCBP HSPD1 ASPDH DHRS4L2 GAS6 CAVIN2 PSAP COL1A2 CCNB2 MT1F GZMM WARS1 PDLIM3 CD24 RPS23 GC PPIB VAMP5 PRDX6 ANP32B PGF TNXB JPT1 ADH1C ROBO4 DBI FCN3 MRPL40 GAPDH MT-ND3 WASL TST COL3A1 TPM2 RALY STARD10 RERGL PYHIN1 ANGPTL3 CLEC10A ADH1B ERGIC3 GOT1 HLA-DMB PXMP2 SERPIND1 NUDT1 ALDOB AQP3 LGALS1 SELL HLA-C COL18A1 SLC39A5 MTHFS RAMP3 CSF2RA PHGDH STK17A STMN1 CYP2C8 NADK2 SLC43A1 ITIH3 TMEM97 RPL38 BEX3 TPX2 SLC2A2 CYBA MYO1B NPC2 FTH1 ECI2 HIF1A TXNDC15 SPC25 FSCN1 ABCG5 CYB561A3 HNRNPF SPARCL1 LITAF KCTD5 DST RPS16 UCP2 PIM2 LONP2 RHEX NFIC RAB31 IL33 ALCAM MTCH2 INMT MXD3 TMPRSS6 COX8A NUCB2 COL6A1 SLC25A5 VMP1 CD3E CENPF SYK CFL1 MMP7 PTGDS APOBEC3G PAK1 PYCARD UBE2C DSP CYB5R3 RANBP1 SMIM14 VDAC1 HMGB3 COX5A NHERF2 APP ANGPTL4 LGALS3 SERPINA11 GLUD1 CAVIN1 SEC61B PECR TDO2 KANK2 PHLDA2 PTMS LXN RPL12 RPL35A RPL41 CYBRD1 COMMD6 EBP CLEC1B SLPI SRGN SCT AGXT HIBCH DEFB1 RPL34 RNASE1 PKHD1 DUSP5 SIVA1 HPGDS SAT2 NUCKS1 PPP1R14A FXYD1 SNRPB ATP5F1E ATP5ME TM4SF1 CCDC85B COX20 NDUFB6 ACAA1 PCK2 ACADVL YWHAQ MT-ND4 TOP2A PABPC1 UQCRQ HNRNPA2B1 ANG APOC1 IFI16 JAML PON1 PLAAT3 TMEM204 ACP5 SYNE2 IGFBP2 MGST2 NAP1L1 PHPT1 AFM LTC4S CCND1 CERS2 DSTN TNFRSF17 IDH3A ITGB2 CA2 SERPINA10 C2 CD27 RPL13A ZNF706 HPGD TMEM255B CXCL16 PLEKHO1 PCBD1 RBP4 QSOX1 LIFR MYO10 SGK1 MGST1 H3-3B PLA2G5 ATP2B1 FLOT1 TF GPT NPW TCIM HPRT1 RPS3A SYNPO2 KRT7 TFR2 SERPINI1 GUCD1 ANXA4 PLXND1 EID1 PCOLCE OTC SOD3 CIAO2A SOX9 RBPMS CHPF CLEC4G STXBP2 LYZ UBE2S UBE2J1 TPPP3 ISOC2 CCDC3 CALHM6 F2R SLC25A13 HSD17B11 MPST RAB11FIP1 RPL5 MGAT4B TGM2 PDK1 F10 NCF2 CLDN5 ATP5PD OSGIN1 FGFR3 EMP2 HLA-DQB1 ACADSB AP2S1 LILRB4 MYH11 MT-CO1 CDC37 PAXX GPX1 ITIH1 MYH9 CHPT1 RPLP2 PFN1 TMEM220 BIRC3 NR0B2 C8G PRKCB GSTP1 KDELR2 LIMCH1 CENPN SRP14 LEPROT NFKBIA NRN1 HMOX1 PRMT1 VSIG2 SMC4 CRLS1 VIM MCM7 NDN TACC1 APOC3 NACA CFB SDHC PPM1G PODXL EAF2 NR2F2 MDH1 SLAMF7 RGS10 TEK FLNA GATA2 VKORC1 TACC3 IL1RAP CAPG TK1 CENPK TUBA1B TSPAN13 HSPA5 CDH5 CXCR3 DUSP2 CCL3 GPX2 BIN2 ARHGAP29 PA2G4 PCSK7 EIF6 CD52 COXFA4 BANF1 MS4A6A NME1 SEC62 IFITM1 FILIP1L SULT1A1 IL6ST HOMER2 XCL2 TMEM98 CREG1 SERPINA4 CISD1 CAVIN3 HINT1 OLFML3 CD34 SMIM5 DDOST MFSD1 PDGFRA PLS3 TUBB4B AMBP ITM2B RAC1 FUOM LMAN1 CLTA LMO2 ASPM TFF3 NET1 TSPAN6 MT-ND5 SPRYD4 ISG20 GZMA STAB1 SRM HSD11B1 COXFA4L2 RAMP1 PRDX4 CLTC BAAT KRT18 MT1G CDHR5 PALMD AKR7A3 SNCG ORM2 GGH HLA-E MS4A2 EFNA1 CD8A AKR1C4 FH TMEM106C OCIAD2 MYCT1 CD151 CLDN7 PRDX1 CD2 TFPI TSHZ2 ECI1 ZEB2 MAPKAPK2 RACK1 SNRPN GLUL TCL1A PCK1 HAAO C1QA ALDH3A2 MRPL12 LPIN2 PRC1 MAOA GBP4 TAGLN2 VNN1 LTBP4 ASPN CXCL1 BHMT LSP1 NDUFB7 CTSZ TNS1 UBA2 A1BG RPL27A F12 PRG4 CAV1 CTSW TENT5C CES2 ARPC1A UNC93B1 S100A4 AKR1C3 NDUFA6 HMGA1 ITIH2 TRAF4 PALLD TGFBR3 TPP1 CFD AADAC RAN CRIP2 HAO1 ETFB IGLL5 TUBB RPL39 FSTL1 RPL3 NCOA4 CYB5A PTP4A1 RPS5 ORM1 MRC1 BASP1 RPS8 CDKN2D GALK1 SLC12A2 PLPP2 RGS16 CYP4A22 CDH2 ABCC6 CTSB SFT2D2 AKAP12 SDF2L1 LILRA4 HADHB ATP5PF MZT2A HM13 BKGD STOM RAB17 PRXL2A SERPINA1 IL2RB SPI1 OAZ1 TAT RPN2 CHST4 VWA5A AGPAT2 OIT3 CXADR CXCR4 C1orf162 DPYS TMEM208 LBP RARRES1 DCK RPS28 CMC1 ATP1A1 CNN1 ETS2 PLAC8 APCS GPR34 S100A13 AREG SLC25A6 MANF CDCA8 C6orf62 S100A16 SULT2A1 AXL RHEB SCIMP KLRF1 RPL10 LILRB5 NFIB LDHA TTR APOA2 ACMSD FGB NAT8 SEL1L RGS13 COL5A1 QDPR MRPL34 GUCY1A1 PGLYRP2 ABCD3 PSMB5 RELN MT-CO2 MTTP ASAH1 COTL1 OFD1 MAP1LC3A PLP2 CCDC50 C1QTNF1 HSD17B8 KIT NDUFB1 COX7A1 SLC13A5 SOX18 CEBPA DERL3 CD59 FDX1 SSR4 TSTD1 LEPR ADH4 TXNDC17 CD7 ALDH1A1 RAB34 FKBP11 CFI HP RPA3 MYL9 IGFBP5 H2AX MKI67 ERBB3 LAMP2 PRDX3 RAB32 HMGCS2 ADAP2 ARSL GZMB PSMA2 NOP53 ITIH4 STAP2 HLA-DRB1 PRDX2 CAT NDUFC2 ACSM2B MSRB3 WFDC2 KLRD1 DNPH1 HIBADH CTSC CCDC167 HSD17B10 AKR1C2 CYP4V2 CD163 IL10RA HLA-DPB1 SPP1 CLEC7A IGFBP4 SMC3 CHCHD10 TP53INP1 SOX17 RPL9 PPIC NAGK COX5B IFT25 TPD52 CD14 C1QB PSMA4 UPB1 FLT1 ABHD2 FGL2 RPS2 GCHFR ERLEC1 ZBTB20 CLIC1 GNG11 MZT1 RPL36AL CLDN4 GLYATL1 TNFRSF12A NME4 DDX39A ADISSP RUNX2 ECM1 AP1S2 RPS19 IL7R ANGPTL8 PARK7 ESAM ADA2 LBH CBX5 LRP1 ALB TFPI2 CP ESPN SH3BGRL3 SOCS3 P4HB HCFC1R1 OSTC TPM1 P2RY13 MEIS2 SCP2 GAMT SNX10 PDLIM1 CTNNAL1 FTCD SLC38A3 LAT2 CHCHD2 PAWR CD69 ZFP36L2 LRRC26 TM4SF18 LSR A2M UGT2B7 MKKS SLC10A1 SMS RPS18 RHOB SLC22A7 PDK4 COX6A1 CCL4L2 YWHAE FABP1 IL1B S100A9 PTPRE UGP2 SELENBP1 UGT2B4 TIMP3 OAZ2 TIMP2 SPRY1 RAB11A S100A6 FURIN MMP23B DPT SET PBLD BIRC5 FMO3 XBP1 COL14A1 LIMA1 MZB1 IFITM2 BCL11A FBLN5 NDUFV2 SMC2 S100A14 CACYBP COX6C GJA4 HEBP1 PPDPF TACSTD2 THBS1 AGT CLEC11A HNMT C3 CYBB DDT TMT1B PILRA LPAR6 ADM UGT2B15 PROC ADH6 ALDH8A1 ATP5MC1 CREB3L3 GJB1 NIBAN3 MSRB2 ATOX1 PON2 POR MRPL27 GTSE1 AQP1 PDGFRB PTGR1 BANK1 FAM53C SEMA6A CALM3 LIPA PTN PTPRF TNFSF13B MT1E CIDEB KLRC1 KIF12 CLPTM1L TYROBP UBE2T ACAT1 VSIG4 CYP4A11 EEF1A1 SNRPG CXCL12 LMNA APOE RPL19 PRF1 SLC37A4 IER3 ATF5 IGF2 XCL1 SHMT2 PTCRA TM7SF2 ARGLU1 VCAN BDH1 MSRB1 SPCS1 CLDN10 ALDH6A1 SEC11C APOM MGST3 TGFBR2 SPINT2 TSPAN8 LST1 SNX3 THBD SUCLG1 ANP32E SPIB PCDH17 ACADS PCNA PSME2 AK3 APLP2 ECHDC2 HSPB6 SAA4 CYP2C9 CDT1 NOSTRIN RPS13 CD36 SELENOS RCN3 FCER1G CYP2A6 FGFR2 CLEC4M STEAP3 PDIA6 RHOC VCAM1 C4BPA IFITM3 RPL24 SLC7A2 GSTM3 FAU KCNK6 COL4A1 CLDN3 TLCD4 RPS3 PKIB GATM RARRES2 HSD17B4 ICAM2 HSPA1B CXCL6 PHF19 MFAP4 RNASET2 NID1 CCL16 MPC1 COMT CD81 RPL18 VWF HPR CEBPB F7 CLIC3 EMP1 COL1A1 KLF2 QPRT IL18 USP1 CRHBP BLVRB MARCO TBX2 RPL29 GPR183 CARHSP1 PLAAT4 HLA-B LY86 CD74 RAMP2 EPHX1 C1R FCMR BCAM FAM162A FKBP1A MT-ND2 KRTCAP3 VMO1 SPR HOOK2 MARCKSL1 RPL30 RRBP1 RPL11 TPM4 WWTR1 FGFBP2 FUCA1 PTGIR TXNDC11 CPA3 ATAD2 CSTA CD86 DHTKD1 SLC38A4 H6PD MRPL13 S100A11 LCK KRT8 CCN1 A1CF MCRIP2 ALKAL2 SERPINF1 CCR1 PLD4 GRB14 ASGR1 EGFL7 KDR KIFC1 TYMP CKS2 IFI30 YPEL5 BUB3 HIGD1A PLEK RPS25 RPL8 PPT1 SPCS2 CRYZ TMSB4X P2RY14 SPARC LMAN2 MAOB MASP1 MPEG1 MASP2 EEF1B2 TCEAL9 RPS6KA4 VPREB3 ADI1 IRF2BP2 GOLT1A CCL14 EPB41L2 ERP29 KIF22 CADM1 NENF DHFR ACTN1 HPX CD37 ID1 SEL1L3 FXYD2 RGS1 HCK IFI44L VTN CAMK2N1 TESC SCCPDH PHYH TPSD1 IRF7 PRODH2 TAGLN PIPOX CYP4F2 LAPTM4A TIMP1 ST6GALNAC4 CDO1 UGCG PON3 EMCN ACTA2 MT-CYB PLAC9 SNRPF CDK1 LGALS9 DAB2 ABCA1 PLPP5 RAB25 TXNIP MT-ND6 RPL36 TMEM256 TXN SNX5 HYAL1 TGFB1I1 CALM2 MNDA DCN HMGB1 YBX1 JCHAIN PECAM1 IRF4 DDRGK1 SERPINB6 SKA2 AK1 VWA1 KDELR1 GCSH EHF APOH LEAP2 GIMAP7 CCL5 PHACTR2 NRP2 MAP1A RPS12 SLC25A37 ANXA2 PKIG HSP90B1 PLGLB1 FTL COL4A2 RPL23 ARHGDIB COLEC11 RPS4X PMP22 SLC25A4 RRAS GPX3 CTSS SNRNP25 SPINT1 RBP5 RNF181 ARID5B ALDH4A1 COA3 CD79B RPL22 PROX1 PLPP1 PSMB8 PDE2A RAB3IP MT-ATP8 RIDA TMPO HDHD3 TMEM59 AIF1 TUBA1C BGN SPTBN1 C8B CETP LHFPL6 TMT1A MGMT TMEM176B LECT2 FCGR3A TIMM13 HDLBP PNOC SERPINA5 CTSG SDHB SUB1 F5 IFI27 GLRX5 PGM1 NNMT PLIN5 TSPAN4 COPRS CCDC80 AQP9 CISD3 MPC2 CSRP1 ZKSCAN1 CYSTM1 C5AR1 COX7C CCN2 PCLAF GIMAP1 AKR1C1 NDUFS4 FHL2 CBX3 DCTN3 MYL12B PSIP1 PRELP FXYD6 SORD SAMHD1 AZGP1 HSD17B2 IGFBP7 BRI3 CCL2 GRN RPS29 PHACTR1 BPHL RPL18A PRNP EMILIN1 IL3RA AURKB PLD3 MCAM TSPO EIF3G MSR1 LDHB ITM2C RGS2 PSMB9 RPS9 JUNB GNAS GTF2I BST2 C1S MT2A RGN TM4SF4 NTN4 RABAC1 CFP CD68 TKT PLVAP GLYAT ANXA5 ARG1 SPAG16 TYMS HACD3 NECTIN2 MMRN2 EHHADH PRKAR1A RPS24 LUM TPI1 MAD2L1 SPATS2 CHP1 HOPX SLC27A2 CD93 NRGN MTUS1 ARSA TNFSF10 DECR2 RPL27 GOT2 PPIA CD302 PPA1 OAF CRYAB SH3YL1 SLCO2B1 CRYL1 SFRP5 ATP5MJ FBLN1 LMOD1 ATP5MC3 ZNHIT1 ACAP1 KLRB1 FRZB CYC1 ARL2 IFI6 HLA-DRB5 SLC40A1 HLA-DMA ANXA1 RUBCN FCER1A ACOT13 FCN2 KNG1 TTC36 TSC22D1 TM4SF5 ANXA13 NUSAP1 LSM4 HGD IRF8 F2 HSPG2 GEM PROS1 PAH NDUFB9 REEP6 FBP1 S100A10 CD63 FKBP2 TSPAN7 RPSA EGR1 RPS11 PTP4A3 EBPL MRPS25 AKR7A2 SELENOP FGG DNAJC9 CD1C SHMT1 RTL8C KLHL23 NINJ1 ELK3 SEC14L1 FOLR2 CLEC4C HTRA1 CPVL CD5L C12orf75 MYLK CFTR DNAJC22 MZT2B YIF1A RPS15A LDB2 IGL KRT19 HRG CALR NOTCH4 PPP1R16A ABCA6 NDUFC1 PEMT COX7B IDH1 PCSK6 CLU FABP5 HSPB1 COL6A3 CANX CRP EPCAM C1RL CCNA2 VEGFA FCN1 CYP2A7
